Paper: PMC11780320 (part 14 of 15)
Source: Rummagene, which extracts columns of genes from supplementary tables. Genes are given as human symbols even where the study used another organism, and not in the table's order.

Column: ALZ-21-e14375-s004.xlsx-last_MMSE-Unnamed_2
Genes (504): A2M ABAT ABCB7 ABCC1 ABCC4 ABCC8 ABHD17C ABL1 ACAD8 ACO2 ACOT11 ACOT9 ACSL3 ACTN4 ACTR2 ACYP2 ADD3 AGL AGPAT4 AGTPBP1 AHCYL1 AIF1L AK2 ALB ALDH2 ALS2 AMPH ANGEL2 ANKRD44 ANXA3 ANXA7 AP1S2 APEH APMAP APOOL AQP1 ARFGAP2 ARFGEF1 ARHGAP17 ARHGAP21 ARHGAP25 ARHGEF18 ARPC5L ASCC3 ASPNAT ATE1 ATF7IP ATG101 ATG2B ATG3 ATP5F1B ATP6V1A ATP6V1B2 ATP6V1E1 B3GLCT BAZ1B BCAP29 BET1L BIN3 BLMH BLVRA BPTF BRINP1 BTAF1 C17orf75 C2 C4A C8A CALCOCO2 CALML3 CAMLG CAMSAP2 CAPN1 CARS1 CARS2 CCDC22 CCT8 CCZ1B CDH2 CDH6 CDKL5 CEP170B CEP97 CERT1 CHL1 CHTOP CKMT1A CLIP2 CLPX CLVS1 CMC1 CMC2 CMPK2 CNOT2 CNTFR CNTNAP2 COA7 COG4 COQ9 CORO1C CORO2A CPS1 CRPPA CRTC1 CSK CTPS1 CTSD CUL3 CYBC1 CYRIA CYTH1 DAGLA DAP DBN1 DCC DCTN4 DDAH1 DDB1 DDR1 DDX42 DDX46 DDX5 DECR1 DEF6 DEK DGKA DHX30 DHX36 DHX9 DIAPH1 DIAPH2 DIP2B DMXL2 DNAJB6 DNAJC3 DOCK9 DPYSL3 DTYMK ECI2 EEA1 EFHD2 EFL1 EIF3K ELAVL2 ELAVL4 EML1 ENSA EPB41L2 EPS15L1 EPS8 ETFRF1 EXD2 EXOC8 FAF2 FAHD2A FAM110B FARP2 FARSA FBXL17 FGFR1OP2 FH FLCN FN3KRP FNTA FUCA2 G3BP1 GATAD2A GATM GBP1 GCDH GDAP2 GDI1 GFER GGCT GMPPB GPHN GPM6A GPX4 GTF2I GTPBP1 GUK1 HAPLN1 HAPLN2 HAPLN4 HDGFL2 HDHD3 HECTD1 HECW1 HECW2 HIBCH HK1 HLA-A HMGN2 HMGN3 HMOX2 HNMT HNRNPA0 HNRNPH1 HNRNPU HOMER1 HSD17B4 HSPA1A HSPH1 HTR1A HTR1E HTT IARS1 IFI35 IFIT1 IFT140 IGHMBP2 IGSF1 IL1RAPL1 IPO9 IRS2 ISYNA1 ITIH2 JAG1 JAM3 JMJD1C KARS1 KBTBD11 KCNT1 KIF1A KLC1 KLC4 KLHL11 KLHL22 KLHL26 KPNA3 KRT10 KRT6A KRT9 KTN1 L1CAM LAMA2 LAMB2 LARP4B LARP6 LEMD2 LIMCH1 LMNB1 LMNB2 LTAP1 LUZP1 LZTS1 MAF1 MAP2K2 MAP2K4 MAPK1 MAPK10 MATK MAX MBD1 MBNL2 MCCC1 MDGA2 METTL13 MMRN2 MOCS2 MPDZ MPP7 MRPL1 MRPL39 MRPL54 MRPL58 MSH2 MTIF2 MTMR1 MTNAP1 MTOR MVB12B NAA30 NADK NADK2 NCAN NCKAP1 NDUFB11 NEO1 NFASC NFS1 NME1 NOAZFP NPEPPS NPRL3 NSUN2 NT5C2 NUCB1 NUP107 NUP62 NXF1 ODR4 OFD1 OGDHL ORMDL2 OXSM PAICS PALD1 PAM PBX1 PCDH9 PDLIM4 PDP1 PDPK1 PDS5B PDZD11 PEX16 PEX5 PHIP PICALM PIGK PIK3C2A PIK3C3 PIK3R4 PIP4P2 PITPNC1 PKN1 PLA2G12A PLAA PLBD2 PLCL2 PLEKHB1 PLEKHF2 PLEKHO2 PLXNA3 PLXNB1 PMM1 PNPLA6 PNPO POLR2C PPA2 PPP1R14B PPP1R1C PPP2R5C PPP4C PPP4R2 PPP5C PRAF2 PRCP PRICKLE2 PRKAA1 PRKAR1B PRKCD PRKCE PRKCZ PRPF6 PRPSAP1 PRPSAP2 PSMA6 PSMA7 PSMB1 PSMD7 PTK2 PTPN2 PTPRZ1 PURB RAB33A RAB3GAP1 RABGEF1 RALGAPB RANBP2 RANGRF RASAL2 RASGRF1 RBM15B RBM6 RDH13 RETREG1 REXO2 RGMA RGMB RGS12 RNF113A RNF123 RO60 ROBO1 RPL13 RPL17 RPL22 RPL24 RPL30 RPL6 RPL9 RSU1 RUNDC3A SACS SAE1 SAFB2 SANBR SAP130 SART3 SCAPER SDC3 SEC24B SEH1L SELENOS SEPTIN11 SEPTIN2 SERPING1 SH3BGRL3 SIAE SIPA1 SLC16A14 SLC27A4 SLC38A7 SLC45A4 SLK SMAD4 SMARCE1 SMPX SMU1 SNAP91 SNX13 SNX17 SORCS1 SPATA20 SPP1 SPRY4 SPRYD3 SPTBN1 SRA1 SRSF10 SRSF5 SRSF8 SSR3 STAMBP STIP1 STRN4 STX12 STXBP1 SUGP2 SUMO1 SUOX SYNRG TACO1 TAFA2 TAGLN3 TANGO2 TARDBP TBC1D10B TBC1D15 TBC1D19 TDRD7 TENM4 TERF2IP TFG TFRC TGFB2 TIAM1 TIAM2 TIMM50 TJP2 TMA7 TMED9 TMEM132A TMEM132E TMEM209 TMEM9B TMOD2 TMSB15A TMX1 TMX3 TNFRSF10C TNFRSF14 TNPO1 TOE1 TOP1 TOP2B TPR TRADD TRAPPC14 TRIM28 TRIM32 TSC22D1 TSSC4 TST TUBB3 TUBG2 UBA5 UBE2E1 UBE4A UBR1 UBR5 UNC45A UNC80 UQCC3 USP47 VIPAS39 VLDLR VPS16 VSNL1 VWA5A WBP4 WDR18 WDR81 WNK2 YLPM1 YWHAH ZC3H11A ZER1 ZFAND5 ZFP91 ZFYVE16 ZSWIM8

Column: ALZ-21-e14375-s004.xlsx-last_MMSE-BA24
Genes (169): ABCA3 ABCD2 ABHD6 ABTB3 ADCY2 ANKRD27 ANKRD50 ANO5 ARF6 ARFGAP2 ARL4C ATAD1 ATG13 ATP6V0C BICD1 BSDC1 BTBD1 CCDC186 CCDC47 CHCHD6 CHD3 CHD5 CKAP4 CLGN CLPTM1 CLPX COA5 COG3 COG4 COG5 COLGALT2 COPG2 CYB5B DDRGK1 DNAJB11 DNAJB14 DPM1 DSTYK DUS2 DZIP3 EDEM3 EEF1E1 EFCAB7 EIF4ENIF1 ELAPOR1 ENC1 ENGASE EPHA5 ERGIC3 ERLEC1 F11R FMNL3 GABRA3 GABRB1 GCC1 GEMIN4 GHITM GLG1 GLS GNPAT GRIA4 GTF2B HACD2 HDLBP HELZ IARS1 INPPL1 ITGAV ITPR2 KNDC1 LARS1 LIN7A LONRF2 LRFN4 MAOA MAP3K4 MCC MCCC1 MCF2L MCTP1 MED4 MKRN1 MLLT11 MRPL19 MRPS6 MSMO1 MTCH1 MTHFD1L MTO1 NAV3 NBAS NDUFAF6 NDUFB11 NKIRAS1 NOP56 NOS1AP NRBP2 NUP155 ODR4 OSTM1 PCYOX1 PEX16 PGAP1 PIGQ PIK3R4 PLEKHM2 PPP1R16A PRAF2 PRDM8 PRKCI PRMT5 PSMC1 PTDSS1 PTPN1 PTPN4 PUM1 PURG RAB31 RAB39A RIC3 RICTOR RIMS4 RNASEH1 RPL12 RPL35A RPLP0 RPN1 RPN2 RUSF1 SARAF SART3 SEL1L SERINC1 SHC3 SLC25A10 SLC25A18 SLC27A1 SPG11 SPHKAP SRPRA SRSF9 SSR1 STIM1 STX18 SYS1 TAPT1 TBL2 TBPL1 TIMM44 TM9SF2 TMEM167B TMEM87A TMTC3 TMUB2 TMX4 TOMM40L TRAF3 TRAPPC10 TRAPPC8 TRIM46 UBASH3B UCKL1 UNC119 USP22 VMA12 VPS39 WDR77 YEATS4 ZBTB16

Column: ALZ-21-e14375-s004.xlsx-last_MMSE-Unnamed_6
Genes (212): ACSS2 ACTR3 ADAM15 ADH1B ADSS2 AHCYL1 AKR7A3 ALDOB ALYREF AMDHD2 AMPD2 ANP32E AP1M1 APPL1 ARG1 ARIH1 ARL2BP ARSA ASMTL ATP11C BCAR3 BDH2 BHMT BTF3 C1S C4A CA8 CADM4 CAMKMT CARNS1 CCZ1B CD2BP2 CDH19 CFAP418 CIAPIN1 CMTR1 CNDP1 COMMD8 COPS7A CPNE2 CPVL CRMP1 CRYM CSAD DCPH1 DCTN4 DDI2 DDT DIP2B DNAAF10 DNAAF9 DPP3 DPYSL4 DUSP3 DYNLT3 ECHDC1 EFNA1 EGLN1 EIF1AX EIF2S3 ELP6 EML3 ENSA ERAP1 FABP1 FGB FGF1 FGFR2 FGG FGGY FKBP3 FLNB FNTB FSD1 GALE GBP2 GGA1 GGPS1 GPI GPKOW GSDME GSKIP GSN GSTZ1 HAAO HAPLN2 HDAC8 HINT1 HINT3 HLA-DPA1 HSD17B8 HSPBAP1 HYPK IFT54 INPP1 IRGQ ITM2B JOSD2 KIAA0930 KRR1 KRT10 KRT16 LANCL1 LCMT1 LMCD1 LSM8 LSP1 LYPLAL1 LZIC MAP4 MAP4K5 MAPK1 MIEN1 MPI MTREX MVD MYCBP NADSYN1 NANP NAP1L1 NAP1L4 NARS1 NENF NFKB1 NHLRC2 NIF3L1 NPLOC4 NUDT2 OSBP2 PALMD PDLIM2 PEF1 PFN1 PGAM1 PGGT1B PGM5 PHC2 PHYKPL PKN1 PLCG1 PLCG2 PLIN3 POLR2G PPBP PPIA PPM1F PPP1R11 PPP2R2D PPP6C PRDX2 PRDX5 PRPF38A PRPS2 PSMF1 PTBP1 PTK7 PYCARD QTRT1 RAN RAP1GDS1 RB1 RFC3 RGS19 RIPK2 RNASE4 RNF40 SASH3 SCRN1 SDSL SEC24D SH3BP5L SLC15A4 SND1 SOX10 SPATA13 SRSF2 STK38 STRN TANGO2 TBC1D22A TGFBI TGFBR3 THTPA TMA16 TOR1AIP2 TP53I3 TP53RK TPRKB TSLIG3A TSR2 TSTD1 TYMP UBA1 UBE2L6 UBE4B UBL5 UCHL3 UFM1 UGT8 UNC5C UROS USP7 VASH1 VASN YARS1 YBX1 YOD1 ZC3H13 ZFYVE19 ZNF185 ZNRD2 ZYX

Column: ALZ-21-e14375-s004.xlsx-last_MMSE-BA40
Genes (229): A2M ABRAXAS2 ACAT1 ACAT2 ACOX2 ACSS2 ADCY1 AGO2 AHCYL2 AHSG AKAP8 AKT1 ALB ANKH ANXA4 APOB APOH ARAP1 ARRB1 ARSB ATP2B3 ATPAF1 AZGP1 BACC1 BCO2 BKGD BMPER BRD2 BTF3 C1S C2 C7 C8A C8B CAMK2B CAP1 CAPZA1 CBR4 CDC26 CDK16 CDK4 CELSR2 CEMIP2 CERS6 CHI3L1 CHML CIAO1 CLCC1 CLEC3B CLIC6 CLTCL1 CMC1 CMTM5 CNTN2 COG2 COPG1 CSNK1E CSPG4 CUL2 CUTC DCTN6 DDOST DDX24 DHRS11 DNM3 DPYSL3 DPYSL4 EHD3 ERGIC1 EXOC7 EZR F3 FAM120C FBXL16 FNBP1L GAD2 GAPVD1 GDI2 GFAP GGA1 GLCCI1 GLOD4 GLS GNAQ GNAS GNG7 GPX3 GSDME GSKIP GSR GSTO1 GUK1 HAPLN2 HINT2 HMOX1 HNRNPA1 HNRNPAB HP HS6ST3 HSPA1A HSPA2 ILF3 INPP5F ISOC1 ISYNA1 ITIH4 JCHAIN KCTD10 KIF3B KLKB1 LDHD LEO1 LINGO2 LRRC73 LSM3 LTF MAP2K1 METTL13 MGARP MGRN1 MIB1 MOCS2 MORF4L2 MRPL34 MTCH1 MYDGF MYL6 MYO18A NEK9 NEXN NHERF1 NHLRC2 NLRX1 NMRAL1 NOVA2 NT5DC2 NUCB2 OGFRL1 ORM1 OTUB1 OXLD1 PALLD PCYOX1L PDLIM1 PDPK1 PDXDC1 PDXP PEBP1 PEX1 PEX12 PGM5 PIP4K2C PLCL2 PLEKHG3 POLR2G POLR2H PON2 PPA2 PREP PRKAA2 PROS1 PRRC1 PSMB3 PTAR1 PTBP1 PTPMT1 PTPN5 PTPRD PTPRS RAB4B RAB9A RAP2C RBP4 RCAN1 RGMB RHCE RIN1 RPS14 RPS20 RPS27L RPS9 RSU1 S100A8 SAMD14 SAR1B SERGEF SERPINA1 SERPINC1 SERPIND1 SERPINF1 SERPING1 SF3A1 SF3A2 SF3B6 SH2B1 SHPK SLC1A1 SLC22A17 SLC32A1 SLC4A2 SLIRP SMAD4 SNRPE SNW1 SNX4 SPARC SPTBN1 STEAP2 SUSD2 SYN1 SZT2 THBS1 THY1 TIMP2 TM7SF2 TMX3 TPM1 TPPP3 TPT1 TRAPPC4 TSTD1 TUBA4A U2AF2 UBE2B UPF3B UPRT VDAC1 VTI1A YES1

Column: ALZ-21-e14375-s004.xlsx-last_MMSE-Unnamed_10
Genes (234): AAMDC ABAT ABI3 ADAM22 ADPRS AIFM1 AKR7A3 AMPH ANKLE2 APBB1 APPL2 ARMC1 ATP11B ATP5F1C ATP5PF AVL9 BNIP3L CA4 CACNA2D3 CACNB4 CBLL1 CC2D1B CCDC51 CCP110 CDC5L CDC73 CDH11 CDKL5 CDR2L CERK CGNL1 CHN1 CHRM4 CIT CLCN6 CLTA CLTB CNBP CNOT12 CNRIP1 CNTN5 COMMD3 COX7A1 CPEB3 CPLX1 CPSF2 CPT1C CRHBP CRK CSE1L DAGLA DAGLB DCHS1 DENND4A DGUOK DIRAS1 DLG2 DMD DNAJC19 DPP8 DRG2 DTYMK DYNC1LI2 EDC4 EEF2 EHD2 EIF1AD ELP2 ENY2 EPHA7 EPHB2 EPHX1 ETNPPL FAM120B FAM81A FARS2 FGF2 FLNC FMN1 FRMPD4 GCHFR GK GLYR1 GNPAT GOLGA2 GSK3A GSPT2 GSTZ1 HAGHL HDHD3 HECTD4 HEXIM1 HTR1B HTRA2 IFI16 IGSF21 IGSF9B ILF2 INPP5J KIF13B KLK6 KPNA1 L3HYPDH LAMP5 LGALS3BP LMAN2 LMO7 LNPEP LUC7L3 MAN1A2 MAP3K4 MAP4K5 MATR3 MDGA2 MICAL3 MIEN1 MLIP MLYCD MPP7 MRAS MRPL19 MRPL22 MRPL27 MRPL38 MRPL41 MRPL43 MRPS34 MSH6 MTA2 NAA15 NCKAP1 NDC1 NDE1 NDRG4 NDUFB8 NDUFS3 NDUFS7 NEDD4L NPTXR NUDT15 NUMBL NUP35 OPA1 PALMD PDE12 PELP1 PEX5L PFDN6 PFKFB2 PGBD5 PI4KB PIGBOS1 PIK3R4 PLEKHA1 PLEKHD1 PLP2 PLPP1 PLSCR1 PNMA8A POLB POTEF PPFIA2 PPP1R10 PPP1R16A PQBP1 PRKACB PRKAR2B PRPH PURG PYROXD1 RAB11FIP5 RAB3C RBBP9 RBM25 RCC1 RNASEH2A RNF214 RPA2 RPL30 RPL35 RPRD1B RPS3A RPS6KC1 RUVBL1 S100A10 SAP18 SCN3B SCRN3 SDF4 SEC23IP SETD7 SH3BGRL2 SHANK1 SHMT1 SLC9A6 SMPD3 SNTB1 SRSF7 STARD13 STX7 SV2A SYBU SYNCRIP SYNE3 TAB3 TBC1D7 THOC1 THUMPD3 TIMM9 TMCC1 TMEM11 TRAF6 TSN TSPAN14 TUBGCP4 TXNDC12 UBE2Z UNC5A USP10 UTRN VPS16 VPS37A VWA5A VWC2 WARS2 WDFY3 WDR1 WDR18 WWP2 YARS2 YTHDF3 ZBTB7A ZFPL1 ZNHIT3

Column: ALZ-21-e14375-s004.xlsx-ApoE-BA9
Genes (30): AEBP1 ALOX5AP ANXA1 ARHGEF10L D2HGDH DCC DPYSL4 DRG1 F10 GPN1 GPX1 GSR HNRNPDL HSPB6 KANK2 MAN2C1 MECR NT5C1A NT5DC3 PELP1 PTPRM RNF114 SAMHD1 SMIM13 SYNGR2 SYNPO TMX2 TNPO3 UQCC3 ZNF24

Column: ALZ-21-e14375-s004.xlsx-ApoE-Unnamed_2
Genes (142): ADD2 AIF1L AKTIP ANKRD40 API5 ARHGAP22 ARHGAP44 ASAH1 ATAT1 ATG13 ATXN2 BAIAP3 BICD1 BLOC1S2 BMPR2 C2CD4C C4BPA C6 CADM1 CADM4 CALD1 CAVIN2 CDR2L CFAP418 CLIP2 CNP COL6A3 CORO1B CPM CREB1 CSRP2 CSTF2T CYFIP2 DCN DCXR DDX39B DOCK5 DST DTNA EEF1AKMT2 EEF2 ELP4 EML2 ERO1B FBN1 FBXO31 FCHO1 GALE GALK2 GALT GCLC GNAZ GRIK2 GTPBP1 HEXIM2 HOMER2 HPS4 HYPK IQSEC3 KIF16B KIF5B KRT1 KRT2 KTI12 LENG1 LINGO1 LRCH3 LUZP1 LYNX1 MAGI3 MAP1B MAP4K5 MAP7D2 MIF MINDY3 MOSPD2 MOXD1 MRPL58 MRTFB MTHFD2L MYO1C NAA10 NELL1 NQO2 OLFML1 PACSIN1 PARP1 PCSK2 PCYT2 PDCD5 PHYH PLD1 PLEKHB1 PPM1B PPP1R11 PPP1R3F PPP1R9B PREPL PRORP PRPF40B PSD3 PSIP1 PTPRD PTPRR RABGGTB RAP2A RAP2C RDH14 RGS3 RIF1 RPS21 RTN1 RUVBL1 SETMAR SH3BGRL3 SLC13A5 SLC39A10 SMAD1 SNRNP70 SNRPA STX1B SYNJ2 SYT1 SYTL2 TAF15 TAGLN TBC1D10A TBCB TBL1XR1 TECPR1 TIMCC TSC1 UBAP2L UBE4B USP54 VKORC1 VSNL1 WDFY1 WDR20 WDR77 WIPF1 YWHAQ

Column: ALZ-21-e14375-s004.xlsx-ApoE-BA24
Genes (56): ABHD17B AGPS AKAP8L ANK3 ARAP2 ASAP3 ASTN2 ATP5MJ CCDC88A CERT1 CNPY3 COG3 DYNC1LI1 EDEM3 EIF2AK4 EP400 ERLIN1 GTF2H2 HNRNPA0 HNRNPH1 HSD11B1 IGF1R ISY1 JMY KRT222 MAP3K5 MBOAT2 MED23 MID1IP1 MORC2 MTMR6 NUP35 PHKB RAPGEF5 RPL13A RRP12 RTF2 RUVBL2 SACS SARAF SETDB1 SIK3 SMARCA2 STAT5B STK39 SV2C SYT2 TBC1D9B TFIP11 TM6SF1 TMEM126B TOMM34 UBE2Q1 XAB2 ZBTB20 ZW10

Column: ALZ-21-e14375-s004.xlsx-ApoE-Unnamed_6
Genes (19): ACY3 ATXN1 BCAS3 BRINP2 CDC42 CELSR2 DOC2B EML5 FAM120B GNAI1 MAPK7 MBLAC1 MTSS2 NDRG4 NIPSNAP3A PLCXD3 POTEF SMYD5 UFD1

Column: ALZ-21-e14375-s004.xlsx-ApoE-BA40
Genes (219): ACAA1 ACOT9 ACTR3B ANGEL2 ANKRD17 ANXA7 APPBP2 ARHGAP1 ARHGAP21 ARPC1A ARPC5 ASIC1 ATG13 ATG4B ATP5MC1 ATP6V1H ATXN10 ATXN7L3B B4GALNT1 BCAP29 BCAP31 BCAT1 BIN3 BNIP1 BPGM BRSK1 BZW2 C17orf75 C1QB C1QTNF4 CACNA1B CAMK2A CARS2 CCDC186 CCDC92 CD151 CD34 CMIP COG3 COPS4 DAD1 DAPK3 DDRGK1 DDX39A DEGS1 DHODH DHRS7B DHX15 DMD DNAJB6 DNAJC10 DPY19L3 DR1 DTYMK EEF1G EIF2B5 EIF2S1 EIF3E EIF4A2 EMC10 EMC2 EMC3 FAM171B FAM185A FAM234B FIG4 FILIP1L FYB1 GABRA3 GALT GAS7 GJA1 GNA13 GOLPH3L GORASP2 GPC5 GPRIN3 GRAMD4 GSK3A GTF2I HACE1 HEATR5B HGS HM13 HMOX2 HNRNPC HNRNPLL HSPA9 HYI IAH1 IGBP1 IGFBP6 INPP5E ITSN2 KANK2 KIFAP3 KRIT1 KRT10 LARS2 LGALS1 LRPAP1 LUC7L MAPRE2 MAPRE3 MAVS MCF2L2 MCTP1 MED4 MOB4 MORC2 MPHOSPH8 MPP3 MRPL14 MRPL32 MRPL38 MRS2 MTARC1 MYG1 MYH7B NARS1 NCOR2 NECAP2 NEGR1 NKAIN3 NOP58 NPTX2 NT5C NUBP1 NUDT19 NUDT3 NUP37 OPTN PALD1 PDK1 PGAM1 PI4KB PLCG2 PLEKHA2 PML POLR1C POLR2A PPM1F PPP1R7 PREB PRKAG1 PRKCSH PSME3 PTDSS2 PTP4A2 PYGM PYURF QTRT1 RAB18 RAB39A RBM14 RBM39 RCHY1 RIGI RIMS1 RNH1 ROBO2 RPS28 RTF2 RWDD1 RYR1 SCARB2 SCN1B SDHC SERPINB9 SF3B1 SH3GLB2 SIKE1 SIPA1 SLC18B1 SLC25A40 SLC27A1 SLC7A2 SMAD4 SMAP2 SMARCA2 SMYD3 SPATA2 SPTAN1 SRCIN1 SRPRB SRSF12 SSH2 STX7 SUB1 SUCO SYNRG SYT4 TAX1BP1 TBC1D9 TEX2 THOP1 TIAM2 TKFC TMCC1 TMED5 TNR TRAPPC2L TRAPPC6B TRIP12 TSPYL1 TTL TTYH1 TUSC3 TYMP U2SURP UBA3 UNC80 VAMP4 VAMP8 WASHC5 WDR19 WDR82 XPOT ZER1

Column: ALZ-21-e14375-s004.xlsx-ApoE-Unnamed_10
Genes (103): ABHD17B ACSF2 ADGRL2 ALDOC AMZ2 ANKRD24 ANKRD28 AP1S1 API5 ARFIP1 ARMC6 ARPC3 ASPHD2 ASPRV1 ATP2B2 BAIAP3 CA3 CACYBP CALB2 CDS1 CERS2 CIB1 CLDND1 COBL COMMD8 CTNNBL1 DAAM2 DHCR7 DNPH1 DTX3 DYNLL1 EEF1AKMT2 ELP3 EPHB3 FASTKD2 FASTKD5 FBXO2 FBXW11 FBXW9 FGF1 FGFR3 FIS1 FRMD5 GLS2 GRIK3 H6PD HLA-DRA IGFBP7 ITPR1 KCNJ3 MADD MCRIP1 METAP2 MICOS10 MPDZ MTOR NDUFA6 NPTN OAT OLFM2 OSBPL9 PAICS PGAP1 PGM5 PITHD1 PLEKHB1 PNKD POP1 PPBP PPDPF PPOX PRKACB PRPS1 PSMB6 RAD23A RAPGEF4 RELCH RGS12 RPAP1 RPL38 RPS4Y1 SCAMP4 SCCPDH SDC3 SELENOT SEPTIN5 SH2D5 SLC1A1 SLC38A1 SPG7 STX4 TARS1 TMEM70 TRAF2 TRAPPC5 TRHDE TUBG1 UBE2V1 UBR2 UCHL5 UQCC3 WDR47 ZCCHC3

Column: ALZ-21-e14375-s004.xlsx-Braak-BA9
Genes (85): A2M ALDH1A2 AMBP ANKMY2 ARMC8 BRINP1 C1QTNF5 CAMK1 CAMKV CD5L CHL1 CNTNAP2 COL11A1 COL16A1 COPS6 CPNE8 CRABP2 DDB1 DDX5 EDIL3 EIF3B ELAVL4 ERLIN2 FAHD1 FBXL16 FYCO1 G3BP1 GALC GMPR GPAA1 GPT H3C1 HOMER1 HRG HSPA1A ICAM5 IFI35 KRT222 LEMD2 LIPE LTAP1 LUC7L2 MAFG MALSU1 MCF2L MDK MRPL44 MRPS30 MTMR12 NADK NCKAP1L NDUFV3 NEU3 NUP35 NUP62 ORMDL2 PPIL4 PPIP5K2 PRPF38B PTPN4 PTPRZ1 RAE1 RBM12B RELL1 RPH3A RPL5 SLC22A15 SLC44A2 SMPD4 SPHK2 SQSTM1 SRSF10 SRSF2 STAT3 STK10 SYT2 TGFB2 THSD7A TMT1B TRAPPC10 TRIAP1 VTA1 VTI1A ZBTB33 ZNF512

Column: ALZ-21-e14375-s004.xlsx-Braak-Unnamed_2
Genes (114): ABI1 ACTR1B ADRM1 AGPAT1 AKR1C3 APPL2 ARHGAP22 ARMCX4 ATAT1 ATP6AP1 ATXN2L B4GALNT1 C1QL3 C1orf52 C5orf22 CACNG3 CHML CHMP6 CIT CLTCL1 CLUH CNBP CRYBG3 CSNK2B DCAF6 DCAF7 DDX6 DIS3L2 DMWD EEF1B2 EGFR EHD3 EIF3A EIF3L EIF4G1 EIF4G3 EML6 ENTPD3 EXOC7 FKBPL FMC1 GABBR1 GNAZ GRIN2B HABP4 HPF1 ITGA2 KCNA3 KDM8 KHDRBS3 KNG1 KTI12 LASP1 LDHD LIN9 MAPRE3 MARK1 MCRIP1 MEF2D MGST2 MRRF MTA1 NAT10 NGRN NONO NQO2 NUDCD3 PAK1 PALM2AKAP2 PARD3 PDCD5 PECAM1 PLCB1 PRPF4 PRX PSPC1 PURG PUS1 PZP RCC1 RNF34 RNMT RPA2 RPAP3 RPL23A RPL37A RRM1 RTF1 SCAMP5 SCCPDH SDHAF1 SEPTIN7 SEPTIN9 SGIP1 SH3GL3 SHROOM2 SLC25A22 SLC2A1 SNAP47 SNX24 SNX33 STAM2 STX16 SVOP TACO1 TBL1XR1 THUMPD1 TIMCC TMEM222 TSC22D3 TTYH1 UBE4B UGDH VPS26B

Column: ALZ-21-e14375-s004.xlsx-Braak-BA24
Genes (72): ABHD14B ADD3 ALG13 ANK1 ANP32E ARG1 ARK2N ATP11C BMP2K C4A CCDC28B CHMP1A CHMP6 CIBAR1 CNDP1 CTTN DHODH DRD1 EIF1AD EPB41L3 EPB41L5 FAM217B FGA FGB FGG FLT1 GPATCH2 GULP1 H1-3 INTS4 ITGA3 JAM2 KRT16 LIMA1 LSP1 LTF MAP2K6 MAP4K4 MLC1 MMP14 NEK7 NOSTRIN NPL NTN1 OMD PALLD PCP4 POLR2M PON1 PREX2 PSMD9 RAB29 RADIL RDH10 RELL1 RGCC SDC3 SDSL SELENOS SFRP1 SLC4A2 SQSTM1 SRSF6 STXBP1 SZT2 TADA3 TBC1D14 TERF2IP TMEM126B TUBA3C UBAC1 ZC3H18

Column: ALZ-21-e14375-s004.xlsx-Braak-Unnamed_6
Genes (34): ASTN1 BCL11A CNTN6 CRAT CSMD1 DNAJC16 DZIP3 EIF3F ELAVL4 FMR1 FOXRED1 HACL1 HPCAL1 INPPL1 LCLAT1 MATR3 MEST MRPL19 NDUFAF7 NPTX2 PGAP4 PI4KB PLXNA1 PNMA1 PNPLA8 PSMD2 RALBP1 RGS12 SLIT1 TMEM132D USP11 USP35 XPO6 XRCC1

Column: ALZ-21-e14375-s004.xlsx-Braak-BA40
Genes (238): AARS2 ABHD14B ACAP2 ACBD3 ACOT9 ADAM22 ADGRG1 AGTPBP1 AKAP11 ALG9 ANXA1 APBA2 ARMC8 ARPC5 ATG101 ATG13 ATP5MK ATP8A1 ATXN10 B4GALNT1 BCL2L2 BICD2 BIN1 BIRC2 BLTP1 BNIP1 BNIP3L BOLA1 BRCC3 C12orf57 C19orf25 CARS2 CCP110 CCS CDC27 CDC73 CHD3 CHRD CLTA CNOT4 CNST COL11A1 COPS7A COQ5 COX4I1 CRBN CYCS CYRIB CYTH3 DAG1 DAPK3 DENND4C DMAC1 DNAJB14 DNAJC19 DPY19L3 DRG2 DYNC2H1 EEF1B2 EEFSEC ELMO1 ERBIN ETNPPL FABP6 FAM81A FAR1 FBLIM1 FBXL15 FBXO3 FGG FIG4 FOXK1 GABRA4 GET1 GFAP GFOD1 GFRA1 GJA1 GNAL GNG12 GOLGA7 GORASP2 GPN1 GPR37 GPSM1 GRAMD4 GRIA4 GRM3 GSPT2 GYG1 H1-2 H1-4 HAGHL HECW2 HERC2 HLA-A HMGA1 HNRNPLL HOOK3 HRAS HTRA2 HYPK IMPACT KCMF1 KCNJ11 LMCD1 LPP LRP1 LSM8 LUC7L LYSMD2 MAP4 MDK MEST MGST2 MLYCD MOB4 MRPL14 MRPL44 MRPS11 MRPS34 MSTO1 MT-ATP8 MTARC1 MTERF4 N4BP1 NAA15 NARS1 NDUFB8 NOLC1 NSD3 NSMCE1 NTN1 NUBPL NUDT1 NUDT15 NUDT2 NUDT21 NUP37 OGFOD2 OSBP PALD1 PDLIM4 PDZD4 PEAK1 PELP1 PEX2 PFKFB2 PHF5A PHKA2 PLA2G4A PLCG2 PLEK PLEKHA2 PLGRKT PLSCR1 PPIP5K1 PRAM1 PRKAB2 PRKAR2B PSMC5 PSMD4 PSMD7 PTPRF PXK QARS1 RAB28 RAE1 RBM14 REEP6 RER1 RHOC RIGI RIMS1 RIMS2 RNASEL RNF141 RNF170 RPL7A RPS12 RPS15A RPS18 RPS23 RRM2B RYR1 S100A10 SATB2 SCN1B SDHC SEC61B SERINC1 SGPP1 SLC15A2 SLC22A23 SLC25A40 SLC35F6 SLC7A2 SLITRK5 SMARCA1 SMARCA5 SNUPN SNX18 SPART SPATA2 SPATS2L SPHK2 SPIN1 SQSTM1 SRSF1 STAMBPL1 STARD7 STIM2 STRIP2 STS STX7 SUB1 SYNE3 TBCEL THNSL1 THSD7A TIMM13 TMCC1 TMCO1 TMED8 TMEM87A TRNT1 TUBGCP6 UBE2K UBLCP1 UFSP2 UNC80 VPS16 WBP2 WDFY1 WDR20 WDR77 WWP2 ZC3H7A

Column: ALZ-21-e14375-s004.xlsx-Braak-Unnamed_10
Genes (47): ACADM ADCY5 ADGRL3 ANK3 ARF4 ARMC6 ARR3 ASPRV1 C1QC CALU CAPN5 CDA CDC34 CRTAC1 CTDSP1 DDOST DHX57 DLG1 EEF1AKMT2 EIF5A EPN3 ETHE1 FBXO2 GABRA5 GLS2 GTF2A1 HS6ST3 HSP90AA1 KHK LGMN LRRC73 MTMR12 MYOM2 NCALD PFAS PGAP1 PNKD PNMA8B RAC3 S100A6 SEMA4A SHISA4 SLC4A10 TDRP TK2 XPO4 ZCCHC3

Column: ALZ-21-e14375-s004.xlsx-Plaques-BA9
Genes (78): ACSBG1 AGPAT3 ALDH1A2 ANKMY2 ARHGEF9 ARL8B ATL2 BRI3BP CAMK1 CAMK1D CAMK2A CAMKV CDIPT COPE COX7A1 CRABP2 DGKE DIRAS1 DNAJA3 DNM1 EIF2AK2 EPB41 ERC1 FBXW9 GANAB GCLM GPAA1 GPNMB HRG LRRC4B LUC7L2 LZTS1 MAFG MCU MROH1 MRPS30 NAT14 NDUFS5 NEFL NELL2 NME4 NUP35 OGT PDE2A PDF PGS1 PISD PLCB4 PPIL4 PTPN4 RBM12B RDH11 RNF169 SCFD2 SKIC8 SLC22A15 SNRK SPHK2 STS SYT2 TJP1 TMPPE TNPO2 TRAPPC10 TRHDE TSC22D4 TUBB8 UBTF USP30 VDAC1 VDAC2 VPS37A WDR41 WDR55 WLS YARS2 YY1 ZBTB33

Column: ALZ-21-e14375-s004.xlsx-Plaques-Unnamed_2
Genes (161): AAK1 ABI1 ACBD7 ADCY1 ADSS1 AGFG1 AGT ANLN ARFIP1 ARIH2 ARMCX4 ASPA BCAS1 BPGM C1QL3 C5orf22 CALR CARNS1 CCDC25 CD47 CEP41 CHADL CHI3L1 CHML CHMP6 CHURC1 CLASP2 CLIP4 CLTCL1 CLUH COX20 CPLX1 CRAT DARS2 DIS3L2 DLG5 DMAP1 DMWD DNASE1L1 DPH5 DYNC1I2 EEF1B2 EML6 ERBB3 ERMN FAM107A FAM107B FAM114A2 FKBPL FLNB FMC1 G3BP2 GAK GART GBF1 GGT7 GMFG GRIN2B GRIP2 GRM1 HABP4 HCN1 HOOK3 HPF1 HS6ST1 HYCC2 KATNAL1 KCNA3 KCNT1 KDM8 KTI12 LDHD LYRM2 MAPKAP1 MARK1 MCRIP1 MMUT MPG MT1H MTHFS NDUFC2 NID2 NMT1 NONO NQO2 NUDT2 OSBP PALM2AKAP2 PCBP1 PDCD5 PDE6D PHF20L1 PHKB PIP5KL1 PITPNB PLCB1 PLEKHA1 POLR1G PPP1R14A PPP2R5C PPP4R2 PPWD1 PRRT1 PRX PSME1 PSMG1 PSPC1 PTBP2 PTPRD PURG RAB6B RBBP5 RBM15 RBM27 RBMXL1 RBP7 REPS2 RHOA RNASE1 RPA2 RPS28 RSBN1L SCRN2 SCYL2 SEPTIN7 SEPTIN9 SERPINB6 SF3B4 SH3GL3 SH3RF1 SKP1 SLC17A7 SLC29A2 SLC39A6 SLC7A14 SRSF6 SRSF9 STX16 SVOP SYAP1 SYNGAP1 SYNGR1 SYP TACO1 TBC1D5 TBL1XR1 THBS2 TIE1 TLE4 TMEM94 TOM1 TRMT5 TSPAN7 TTC7B TTYH1 UBE2H UGDH VAMP2 VPS26B VPS37B VPS4B

Column: ALZ-21-e14375-s004.xlsx-Plaques-BA24
Genes (336): AAMP AASS ACADSB ADAM9 ADIRF AHCYL2 AKAP13 ALG5 ALG8 ANAPC1 ANKHD1 ANKRD17 ANO10 ANO5 ANTXR2 ANXA4 APBA2 ARHGAP17 ARHGAP24 ARHGEF26 ARMCX4 ASCC3 ASH2L ASPH ATL3 ATN1 ATP11A ATP1A2 ATP1B3 AVEN BAG5 BBX BCAT2 BIRC2 BORCS7 BPTF C1GALT1C1 C2orf69 CACTIN CALCOCO2 CALU CCDC134 CD46 CD53 CDC23 CDC26 CDK2 CERS1 CFAP418 CGGBP1 CGNL1 CHD1L CHD2 CLN8 CLTA CLTB CMC2 CNOT10 COMMD7 COPB2 COX6C CPTP CTNNAL1 CTTNBP2NL CYB561 CYFIP1 CYP20A1 CYP27A1 CYSTM1 DDA1 DDX3X DECR1 DENND10 DENND11 DGUOK DHCR24 DHODH DIP2A DMD DNAJC2 DNAJC21 DOCK10 DUSP14 EBNA1BP2 EDC3 EEF1A1 EEF1E1 EIF1AD EIF2A EIF4E ELAC1 ELOB ELP4 ENGASE ERGIC2 ERH ERMAP EVI2B F10 F13A1 FABP7 FAM171B FAM234A FDXR FGD4 FMC1 FXYD7 GALNT2 GCLM GFER GGA2 GMIP GNG5 GOLGA4 GOLIM4 GOLM1 GOLPH3 GPATCH8 GPC4 GPR107 GRK5 GSTO1 GYG2 H1-0 HADHB HK2 HLTF HM13 HOGA1 HOPX HSD17B12 HTR1A HVCN1 IFI27L2 IFITM3 IFT56 IFT81 IGF2 IL18 IL1RAP IMPACT ITIH5 ITPKB ITPR2 KCTD10 KPNA2 LARP7 LDLRAP1 LEO1 LIMS1 LOC102724023 LPCAT3 MAN2A1 MANF MAP3K7 MAPK4 MCCC1 MEGF9 MICALL2 MINDY2 MMP2 MOB2 MSH2 MSMO1 MTHFD2 MTHFR MTNAP1 MTUS1 NAP1L5 NDUFV3 NEBL NECTIN2 NEDD1 NEK7 NEU3 NFATC2 NFKB2 NIPBL NOAZFP NPTN NSUN2 NUB1 NUFIP2 OMA1 OMD OTUD7A P2RX7 PARD3 PARP9 PARVB PCDHGC3 PDE5A PDPN PDXDC1 PELO PFKFB2 PIEZO1 PIGG PIK3C3 PLD1 PLG POLR2A POP1 PPCS PPFIA1 PPP6C PRKCA PRKCZ PRPF40A PTBP3 PTGS1 PTPN13 PTPN6 PTRHD1 PWP1 PYURF RAB32 RABGEF1 RAPGEFL1 RARS2 RASSF2 RBCK1 RBFOX3 RBM27 RBM28 RDH10 REPIN1 RHOQ RIPK1 RMDN2 RNF214 RNPC3 RPL23A RPL29 RPL35A RPLP2 RPS3A RPS5 RPS6KA3 RPS6KB1 RRS1 RSPRY1 SBF2 SCAF11 SDC2 SDF4 SELENOF SERPINA10 SET SFXN2 SGCB SIAH1 SIGLEC10 SIK2 SIPA1L3 SKP1 SLC13A3 SLC13A5 SLC15A2 SLC18B1 SLC24A4 SLC25A1 SLC38A10 SLC6A15 SMC2 SNRPG SNX18 SNX5 SPART SPATA13 SPRYD4 SRSF11 SRSF4 SSH3 SSR3 ST3GAL4 STARD3 STAU1 STK3 STK4 STX4 SUCLG2 SUFU SUOX SYK SYNM TACC2 TAF7 TANGO6 TBC1D4 TCP1 TECR TES TFRC TGFB1 THADA THG1L THOC3 TM7SF2 TMEM165 TMEM63B TMOD1 TMSB4X TMX1 TOR1B TP53BP2 TRAF7 TRIM25 TSPAN5 TTR TUT7 UBR5 UBXN2B UFL1 UTP15 UTP23 VAMP8 VIM VPS37A VPS4B WBP1L WDR55 WDR81 XRN1 XXYLT1 YWHAG YY1 ZBED1 ZC3H14 ZC3H15 ZFP36L1 ZFPL1 ZMYM4 ZMYND11 ZNF346 ZNF652

Column: ALZ-21-e14375-s004.xlsx-Plaques-Unnamed_6
Genes (168): ABHD10 ACOT13 ACTR1B ACTR3B ACVR1B ALG11 ANKRD24 ANKRD34A ARNT2 ATAD3A ATAT1 ATXN3 BAALC BAG4 CA11 CCDC120 CDH10 CDH18 CDKL5 CDS1 CLSTN1 CLTA CLUH CNTN1 CSMD2 CTSA DARS2 DCP1A DGLUCY DIRAS2 DLG1 DOC2A EIF3I ELAVL4 FAM234B FDFT1 FSTL5 GAD1 GALNT17 GFM1 GOSR2 GPC1 GPC5 GPC6 GPHRA GTPBP10 HAPLN1 HDAC5 HEATR6 HNRNPLL HNRNPR HOMER2 HSPA9 HTRA1 IDH3A IGSF3 INPP5E INTS9 KCTD16 KHDRBS3 KSR1 LIMS2 LZTS3 MAGED2 MAPRE3 MARS2 MCAT MCU MDN1 MGRN1 MICOS10 MICU3 MINPP1 MMAA MRAS MRPL24 MRPL43 MRPS26 MRRF MTARC2 NDUFAF1 NDUFS7 NFU1 NLGN1 NLGN2 NOVA1 NOVA2 NRP2 NTN4 NUDT3 NYAP1 OAF OGDHL OSBPL10 PAK6 PCDH9 PDHA1 PI4KA PIP4P1 PIP5KL1 PITPNM3 PJA2 PLA2G4C PLXNA4 POLDIP2 PPM1L PRMT5 PTPRE PURA RAB14 RAB40B RAB5IF RAB9B REEP1 REEP2 REPS1 RPS17 RPS27L RPS9 RUNDC3B SCAP SCFD1 SEC11A SERAC1 SERPINE2 SGSH SLC6A1 SLIT2 SLITRK3 SNRK SNRPD3 SNU13 SNX13 SORCS1 SRSF5 ST8SIA3 STS STUB1 STX12 SUMF2 SYBU TBR1 TCERG1 TENM4 TIMM10B TMED9 TMEM132D TMUB1 TMX4 TRAPPC13 TRHDE TRIP4 TTC19 TTLL1 TYK2 UGGT1 UNC5A UQCC4 USP19 UTS2 VPS16 WDR47 WIF1 WWP2 XPO6 XRCC1 YIF1B YME1L1

Column: ALZ-21-e14375-s004.xlsx-Plaques-BA40
Genes (539): AAMP ABCB6 ABCB8 ACAD11 ACAD8 ACAP2 ACOT9 ACTB ACTR3 ACTR3B ACY1 ADAM11 ADCY9 ADGRA1 ADH1B AFTPH AGAP3 AGRN AHNAK AHNAK2 AHSG AIFM3 AKAP9 AKR1A1 ALDH5A1 ALG13 ANKRD17 ANXA1 ANXA5 AP2A1 APBA2 APC APOD ARHGAP1 ARHGEF17 ARMC8 ARPC1A ARPC2 ARPC5L ARPIN ASPNAT ATAD3A ATG13 ATG4C ATL3 ATP1A1 ATP5PD ATP6V1A ATP6V1D ATP6V1F ATXN10 BBS1 BCKDHB BDH1 BIN1 BNIP1 BNIP3L BOD1L1 BORCS5 BORCS8 BPHL BRD4 BROX BUD31 C17orf75 C4BPB CACNA2D1 CACNG2 CADM4 CALU CAMK2D CAMP CC2D1B CCDC12 CCDC47 CCDC91 CCNY CCT3 CD59 CD81 CDC16 CELF2 CEP170 CEP97 CFAP20 CGREF1 CHAMP1 CLIP2 CLTC CNTNAP4 COBLL1 COG1 COG3 COLEC12 COMMD10 COMMD5 COPS7A COQ3 COQ9 CORO6 COX15 COX4I1 COX7C COX8A COXFA4 CPNE2 CPNE4 CPNE6 CPSF1 CRABP1 CRAT CREB1 CRELD1 CRP CSMD1 CTHRC1 CTPS1 CUEDC2 CYB5B CYFIP2 CYTH2 DAAM1 DCP1A DDAH2 DDT DDX39B DENND4A DHRS7 DIAPH1 DIP2A DIPK1A DKC1 DNAJB14 DNAJB6 DNAJC11 DNAJC16 DPH5 DPM1 DPYSL4 DRAP1 DUSP3 DYNC1I2 DYNC2H1 EEF1A1 EEF1D EEF2 EFNB2 EGFR EIF1AX EIF2AK2 EIF4G2 ELAC1 ELAPOR2 ELMO1 EMC10 ENPP6 EPB41L3 EPRS1 EPS15 ERICH5 ESAM ETNK1 EXOC6B EXOC8 EXOSC9 FAF2 FAHD1 FAM171A1 FAM81A FBP1 FBXO3 FBXO44 FGA FGG FHIP2A FHL1 FIBP FILIP1L FMNL2 FNTA FRRS1L FSD1 FXR2 GAK GALNT2 GCC1 GCLM GEMIN5 GFAP GFM2 GFOD1 GFPT1 GFRA1 GGT7 GIGYF2 GIT1 GJA1 GLG1 GLRX3 GLTP GNG12 GNG3 GOLGA4 GPC6 GPN1 HDAC2 HDDC3 HEATR5B HGS HIP1 HK1 HM13 HMGA1 HNRNPR HSPA5 HSPB6 HTATSF1 HYCC2 HYPK ICAM5 IDE IDH2 IFT25 ILKAP IQGAP2 ITGA6 ITGB1 ITGB3 ITGB8 ITM2C IVD JAK1 JMJD7 KATNB1 KCNJ10 KCTD8 KDM1A KIF5B KNG1 LAMA1 LCLAT1 LGALS1 LHFPL2 LIN7A LNPK LPP LRP1 LRP4 LSM7 LSM8 LSP1 LUZP1 LYRM7 LYSMD2 MAN1A2 MAN2B2 MAOA MAP3K10 MAPDA MASP1 MATK MDK ME3 MED1 MED22 MED4 METTL21A METTL3 MGMT MGST2 MGST3 MICU3 MIEN1 MIF4GD MLF2 MLLT11 MLST8 MMS19 MOB3A MON1A MRPS14 MRPS15 MT-ATP8 MTCL1 MTERF4 MTHFR MTM1 MTSS1 MYH7B N4BP1 NACAD NARS1 NCBP1 NCKAP1 NCS1 NDUFA10 NDUFA13 NDUFB1 NDUFB5 NDUFC2 NDUFS4 NF2 NFX1 NGLY1 NNT NOVA1 NPLOC4 NTN1 NUDCD2 NUDT16L1 NUP88 OCIAD1 OCRL OGDH OGFOD2 OSBPL1A OSTM1 OTUD4 OTUD6B OTUD7B OVCA2 P2RX4 PAFAH1B1 PAPSS1 PCBD1 PCBD2 PCSK1N PDE1C PDK1 PDK3 PDLIM4 PDXDC1 PFKFB3 PHAX PHF5A PHKA2 PIK3CA PIK3R1 PJA2 PKN1 PLCL1 PLEKHA2 PLEKHM2 PLEKHM3 PLS3 PLSCR1 PNMA1 PNN PNPLA4 PNPT1 POLR2A POLR2H POLR2L PPCS PPM1G PPM1K PPP1R10 PPP1R16A PPP1R16B PPP2CB PPP6C PRKACB PRKCSH PRKRA PRMT8 PRUNE1 PSD2 PSMD10 PSMD11 PSMD7 PTGR3 PTP4A2 PTPN2 PTPRN2 PTPRT PYCR2 PYGM PYROXD1 RAB11FIP5 RAB3IP RABEP1 RABGAP1L RAD50 RAI14 RASSF2 RBM17 RBM26 RBP7 RCCD1 RCOR3 RER1 RGS3 RHOC RHOG RHOQ RIF1 RNF170 RNF20 RPA1 RPAP3 RPL11 RPL19 RPL24 RPL35A RPN1 RPS12 RPS15 RPS23 RPS27 RPS4X RSF1 RWDD1 S100B SAAL1 SALL2 SCPEP1 SCYL2 SDF2L1 SDHA SDHC SDSL SEC22B SECISBP2 SELENOF SEPTIN5 SERBP1 SERPINB1 SERPINB8 SERPINI1 SF3B1 SGPP1 SH3KBP1 SHTN1 SIL1 SIRAL1 SLC12A6 SLC22A23 SLC2A13 SLC4A1AP SLC4A2 SLC6A12 SLITRK5 SLTM SMAD2 SMARCA1 SMARCA2 SMARCD1 SNRPC SNUPN SON SPART SPTAN1 SQSTM1 SRGAP1 SRSF1 SRSF6 SSB SSBP1 STAM2 STAT3 STIM2 STK24 STK3 STK4 STOML2 STRBP SUB1 SUPT6H SYMPK SYT17 TANC2 TAOK2 TBCC TCERG1 TCF25 TECPR2 TESPA1 THSD7A TIAM1 TIAM2 TIMM10 TIMM13 TIMM17B TJP1 TKFC TLN1 TM9SF2 TMED2 TMED8 TMEM132B TMF1 TMOD3 TOMM40 TOP2B TP53I3 TRIM33 TRIP11 TRMT6 TSPAN6 TTC39B TTC7B TUBGCP6 TUFM TXNDC15 TXNDC9 TXNRD1 UBA1 UBQLN4 UBTF UBXN4 UBXN6 UEVLD UFSP2 UQCRB USO1 USP16 USP8 UTS2 VAMP8 VPS13C VPS13D VPS16 VPS29 VPS4B VPS52 VPS8 VTA1 WDR20 WDR45B WDR77 WDR89 WRNIP1 XIAP XPO7 ZBTB20 ZC3H15 ZER1 ZFYVE16 ZYG11B

Column: ALZ-21-e14375-s004.xlsx-Plaques-Unnamed_10
Genes (47): ADGRL3 AOC3 APOC1 ARF4 ARMC6 ASPHD2 ATP5MG CDC34 COPE COQ7 COX17 CPLX2 DCPS DDX17 DDX19A FADD FKBP8 GABRA5 GKAP1 GTF2A1 HLA-DRB1 HSPH1 MAG MOG NDUFA9 NDUFB3 NIPA1 PGAM4 PNKD PPDPF PPP1R14C RAB11B SDCBP SELENOM SERAC1 SLC25A11 SLC25A12 SURF4 THEM6 TK2 TOMM22 TPRG1L TRHDE TRIQK UBAC2 WDR47 ZCCHC3

Column: ALZ-21-e14375-s004.xlsx-Synuclein-BA9
Genes (152): AAMP ABCD2 ADPGK ADSL ADSS1 ALDH16A1 ALDH9A1 AMPD2 AP3M1 APEX1 ARHGAP17 ARHGEF2 ARMC8 ARPIN BCAN BLOC1S5 C2CD4C CARMIL2 CASKIN1 CCAR1 CCDC9 CCDC93 CFAP97 CNTN5 COL4A1 COL6A2 COX19 CPPED1 CPSF6 CPSF7 CRMP1 ECH1 ECPAS ELOB EMC7 ENDOD1 ENO1 ENO2 ERMP1 EZR FAM50A FEN1 FGA FXR1 G6PD GABBR2 GABRB2 GALK2 GLUD1 GMFG GMPR2 GNPTG GOLGA7 GPALPP1 GPR107 GTF2F2 HDGF HPCA HSCB IGFBP6 IGSF21 IMPA1 INPP5F INSR IPO4 IRF3 JAK1 KIAA0319L KIF3B LMNA LSM8 MAP2K1 MAP4K3 MAPK8IP1 MMUT MOCS2 MTURN NDRG4 NFKB1 NIBAN2 NLGN1 NUP107 OMG ORMDL2 OSBPL10 PAFAH1B3 PAPSS2 PARG PBLD PCF11 PDE1A PGK1 PHAX PHGDH PIGS PLCG2 PLRG1 PNP PPIH PPM1F PPP1R9B PREB PRMT2 PSMA4 PSMB6 PSMB7 PTBP2 PTS QARS1 QPRT RAB11FIP5 RAN RB1CC1 RGS7 RNASE1 RNF169 RPS6KA5 SALL2 SCAF11 SCRN2 SDCBP SERPINB6 SERPINB8 SETD7 SETMAR SH2B1 SNIP1 SNRNP70 SNX7 SOD1 SORD SPTBN2 SRSF2 SSR4 TATDN3 TCEA1 THOC5 TICAM2 TINAGL1 TPPP3 TRAF2 TRAPPC10 TRAPPC4 TRIM21 UAP1L1 UBXN1 UCHL3 UMPS VPS13A WDR17 ZDHHC2 ZFR

Column: ALZ-21-e14375-s004.xlsx-Synuclein-Unnamed_2
Genes (24): ACTN1 ACTR2 ADAM11 ADD3 AFDN APPL2 BCKDHA CAMK2D DSG1 DTNA FXYD6 HGF KRT5 NLGN3 PDGFRB PDZD11 RBM10 SARS2 SGTB SYNPO TRMT10C TSPAN14 UBTD2 WASF3

Column: ALZ-21-e14375-s004.xlsx-Synuclein-BA24
Genes (30): C5orf22 CDH2 CWC15 DENND2B FLG FLG2 GGA3 GJB1 GJB6 GLUL GNG12 GPN2 ITGAV KRT2 MOG NINJ2 PI16 PLCB1 PTGFRN RFTN2 RGMA RNF130 RTKN SNCB SUSD5 TFRC THEM4 VCP VPS13C YES1

Column: ALZ-21-e14375-s004.xlsx-Synuclein-Unnamed_6
Genes (34): ABCB1 B3GLCT CDK9 COMMD3 CPSF2 ENTPD6 ERAP1 ETNPPL FYTTD1 GSTK1 HNRNPR KHDRBS3 MED14 MED23 MORC3 MRM1 PIK3C2A PITRM1 PKN1 PNPT1 PPID PRPF31 PRPF6 PYCR2 RPS6KA4 SMARCA2 SMCHD1 SOBP SUPV3L1 TSR2 VPS13B YLPM1 ZNF148 ZNF512

Column: ALZ-21-e14375-s004.xlsx-Synuclein-BA40
Genes (115): ABCE1 ACO2 ADD1 ADD2 ALDH1L1 AMZ2 ANKRD28 APEH ARCN1 ATP2B3 BTN2A1 CACYBP CASP1 CDC42SE2 CHM CIT CLDN11 CLSTN2 CLVS1 CNP COBL COPRS COX17 CTNNA3 DCUN1D5 DDX46 DPY19L1 EBNA1BP2 EMC8 EPB41L2 ERP29 EVI2A FABP3 FADS2 FAM219A FBLIM1 FBXO31 FGF12 FKBP4 FKBPL FOLH1 FRMD4A GABARAPL1 GALM GNB1L GNB2 GPNMB GPRC5B HHATL HINT3 HMGCL HSPA4L HSPH1 LARP4B LYNX1 MAGOH MOB2 MTPN MVP MYO18A NPRL3 PABPC1 PACSIN2 PAK1 PCCB PDE4B PEG10 PGRMC2 PHKG1 PIK3R2 PLEKHG3 PLXNB3 POLR2E POLR3A POTEF PPM1L PPP1R12B PPP2R2B PRKAB1 PSMA4 PTN RAB21 RALA RBM15 RPL13A SCD5 SEPTIN7 SF3B6 SGPL1 SLC6A15 SLITRK4 SMARCA5 SNAP91 SOAT1 SPTLC1 SRPRA STMN4 STRN3 SUSD5 SYT11 TAPT1 TCEAL6 TFE3 TMEM38A TMX1 TOM1L2 TRIP6 TSC22D3 UBE3B UFM1 UNC119 VIPAS39 WNK3 ZC3H13 ZNF622

Column: ALZ-21-e14375-s004.xlsx-Synuclein-Unnamed_10
Genes (73): AHSP ANKS1B ARHGEF9 ARL15 ARL4C BBLN BID BST2 C1R CA2 CACNA1B CALD1 CAPN2 CDK17 CLIC6 CLINT1 CLN5 COA1 CORO7 CPSF1 CPSF7 CSNK2A1 CTSF DAAM1 DAPK3 DLG1 DNAJC6 DUSP23 EIF2AK2 ELMOD1 ELOA FNTB GBF1 GNAI2 GPCPD1 INPP5A ITGA7 LGALS1 LGALS8 LMAN1 LOC102724594 MBOAT7 MELTF MON1A NARS2 NCK2 NT5C3B NUMB NUMBL OSGEP OVCA2 PECR PNP PPP2R5C PPP4C PRUNE1 PSMD7 PURG RALY RDH13 SLC17A7 SLC9B2 SNU13 SPTAN1 TBR1 TOR1A TPM4 TRA2B TRIM21 UTS2 VPS51 ZNF365 ZYG11B
